Paper: PMC3751846 (part 2 of 2)
Gene lists read by software from the paper's tables and supplementary files (Rummagene). Names were converted to human gene symbols, whatever the organism studied; row order is not kept.

Column: pone.0072967.s003.xls-SK-N-SH_up-SYMBOL
Genes (1496): SLC25A51, SNPH, DNAJC28, ARMC5, GCSH, KBTBD4, BCAP29, DOP1B, KLHL7, HNRNPUL1, ZNF350, SH3BGR, HBEGF, PDLIM5, RNASE10, SUSD6, LAD1, NOX3, CNNM4, APP, DPY19L2, CLTA, GPR65, NPHP4, GJB2, GTF2A1, ALDH8A1, THOC3, FOS, ZNF347, SMTN, TUBE1, FANCB, PCDHAC1, NLRP3, HM13, SLC27A6, MS4A10, YPEL1, ERMAP, MYOG, NLRP2, PTPN23, KIF6, SKAP2, UNC13B, EFHD1, KIAA0319L, DUSP14, NFATC3, TYSND1, DSEL, EXOC7, RALGPS2, KCNJ2, SORBS1, TST, DMAC2L, NEUROD2, NETO1, PKP2, KBTBD3, UBE2I, MAPK10, PAICS, ZNF687, GDAP2, ZNF385C, RPL10L, LARP1B, SPRR1A, IDUA, KRT78, DCTN3, ROPN1L, TP53TG3, OPN3, VAV3, SLC2A5, C10orf67, BEST1, RORC, MAMDC4, SEMA6A, SOS1, PCDHA3, TM7SF2, AIRE, LEFTY2, VCL, CSRNP2, MUC12, FBF1, OR8G1, SERPINI1, AK9, IFT122, NEU1, CFAP184, SLC12A6, REEP6, C12orf60, STK33, OR8J3, GRB14, CCNYL1, ZNF641, LEKR1, RFX3, ANKLE2, SLC45A2, EFR3B, GABRR1, SEL1L3, LMBRD2, ANKAR, SLC35E4, RAB39B, AGAP4, ST3GAL4, LIN7C, ARL4C, RPS29, PRAMEF12, RMDN1, RGR, DIDO1, ATF6B, TTPAL, NXN, TMEM127, FGGY, ALDH4A1, PLXNA3, JAK1, MTMR3, OR13C9, NBPF12, TRIM69, RECQL5, PPP2R5A, PRELID3A, H2AC6, YTHDC1, HYDIN, TFF2, SPEF2, CCL15, SIPA1L2, IFT22, SLCO1C1, DTNBP1, CSKMT, ATF3, CRYGS, MME, CRIM1, CARD11, GAB4, ZNF837, CPAMD8, NPHP3, PPIC, TAX1BP3, GPAT4, ARHGAP15, ARPC4, USP32, INSM2, PRAME, SIRT4, NRAP, DNER, TRMT44, BACH2, OR2T33, VPS8, NBPF11, ZMYND12, NIPAL2, PAQR5, KLHL38, SLC25A3, INAVA, YIPF7, AASDH, PPM1B, KIF3A, VWA1, NDST2, FGF1, CLEC4A, COTL1, TBX5, SAXO2, ABCB8, CHMP7, CRCP, PXDNL, GPR37, GGCX, C20orf204, MAN2A1, PLEKHH1, LEPR, SLC35D4, NEK4, ATP2B4, GDF9, LMX1A, SLC24A1, LIFR, ZNF697, RABGAP1L, UGT2B17, HMGCL, LRRC10, AMZ2, CTSC, VN1R1, APBB2, CLEC11A, CACNA2D1, ANGPTL3, ODC1, ZNF18, MAX, TCAF1, IZUMO4, CTNND1, LCE1E, MESD, GRAMD2A, PPFIA1, ZIM2, ARHGEF7, IL17RA, NR2E1, DYRK3, SPP1, RFPL3, ABAT, OR10K2, PCDHGA12, ROPN1B, PDAP1, JRKL, RCE1, TAF1, MAPKBP1, GPC5, NCOA1, C21orf58, KNL1, TBC1D8, TSPYL2, SLC35E2B, PRPF40B, TKFC, H2AC13, C6orf163, BCL7A, ATP6V1G3, PTPRR, TK2, CYTH2, HABP4, MAGEB2, TIAM2, HSPA4L, ACBD7, ITSN2, S100A8, TMTC2, ATG10, FRYL, FES, GRAMD2B, POP5, PPP2R1B, ADAMTS20, HEXIM1, FNBP1, DDO, PCDHGC3, RAB3IP, ADAM23, RGS2, PDGFA, ANGPTL4, TP53I3, CYP20A1, TMEFF2, TMEM234, FAM241A, P2RY6, HEPACAM, TSACC, KDM5D, RPTOR, SEPTIN4, DUSP15, ANP32D, TMT1B, ORAI1, TSSK4, AHCYL2, GOLGA6A, DBNDD2, ASB7, RETSAT, TSLIG3B, AIM2, BLVRB, KLF6, ADGRV1, JUN, LIMS1, ZNF564, DUSP10, RAB4B, KAZALD1, PRELP, UNC45A, SSH1, H3C4, CNFN, UBE2H, SFI1, PKIA, CD53, ITGA3, FN1, PIGH, CPXCR1, SLAIN1, OPHN1, EXT1, H2AJ, ZNF765, STOML1, HOOK3, CCDC149, TBC1D16, CTH, KCTD18, OTUD7A, FCRL2, ZNF658, CIRBP, MIA3, ASTN1, BLTP3B, NAA16, CR1L, ENOX2, CASP6, CCDC125, TMEM50B, WDFY3, UGT1A6, TGIF1, POU6F2, HERC5, SLC8B1, ARFGAP1, CCDC185, MYO1D, MARCHF2, SAG, SPTBN4, GNA12, AMY2A, ZFP2, ARHGAP30, SIRT2, TMEM18, BAIAP2, PIK3AP1, SULT1C2, CACNA1C, H3C14, RBM3, SLC38A8, H1-0, UVSSA, MAN1A1, GEN1, IQCN, CASZ1, NEK7, C19orf73, RABL2B, FLCN, CCS, ZNF681, H2AC21, MYL5, CASP4, TXNDC2, CLEC10A, H3C1, CAMK2D, LAMP2, PXMP4, DST, ATOH7, PAG1, OTOGL, UEVLD, FBP2, INPP4B, MSL2, TRIM68, POLR3B, DHODH, SLC9C2, CRLF2, SLC9A4, AVP, GBP4, ACADVL, ZNF211, CLEC4F, MBD3L2, ALB, EEF1D, ARHGAP6, PPID, FSTL3, ASIC3, HOXC4, KRT20, ZSWIM6, CD84, MT1E, LYRM9, TBC1D3H, PIM3, G6PC1, OCEL1, SP110, CEP19, SMAD5, TPPP3, SCLT1, MORN3, SH2D5, ODF2, CD68, C6, SIL1, PLGLB2, CLDN20, METRNL, ZNF331, TMPRSS11E, ICAM5, ETFRF1, STPG1, SLC12A1, TMEM175, CENPC, ATP8A1, THG1L, PNPLA4, SMIM29, CDK16, TRAPPC9, CREB1, STK11, ELMO2, MTMR11, NIN, HAS2, RHOJ, RTF1, OR5P2, LRRC39, CCDC150, NACC1, HDHD3, H2BC5, BCAN, KRTAP10-10, SLC12A4, IBA57, NEUROG1, RDH10, PTPRA, ITIH5, KAT2B, NSL1, EXOSC1, NCOA3, RABIF, MED13L, CYB5D2, TSPAN12, IL23A, H4C15, PLCD1, GASK1A, LRRC36, DHX9, PRAP1, MCM8, IL17RB, TDO2, DNASE1, DNAH6, SGMS1, UFSP1, PSD3, CLCN4, ZNF146, ARHGAP45, FOXL2NB, MARCHF3, BNIP5, ACACB, LRRC56, DNAJB4, EPCAM, HTR3C, RELN, MEGF9, N4BP2L2, WIPI1, CES5A, NKX3-1, CDKN2B, BCLAF3, MPZL1, CARNMT1, ZXDA, H2AC19, C5, LEF1, PTCD2, ZNF236, GRIA3, EZH1, PLA2G10, ZNF302, KDM5C, HRK, H2AC18, NHERF1, PIERCE2, RBP4, ZNF93, SOAT1, ERC1, DGKI, CALB2, ZNF565, SPTLC3, BOLA1, APOM, UBR3, SLC46A3, TMEM38B, GDF1, CYP2U1, C6orf89, LRRC73, APOBEC4, CHCHD7, IRF5, PNKD, LYST, HIP1R, KRTAP9-4, PCNX2, ZNF397, GAB1, AQP11, SPPL2B, LTF, THAP6, DGKQ, PINX1, ARHGEF3, TRIM62, PTPRO, JHY, PHLDA1, NFS1, SIPA1L3, LACTB, ZNF274, TIPARP, SEMA4G, INPP4A, KCNE3, TNFRSF21, CPM, ADIPOQ, KCNC4, DYRK1B, IFNE, SRGAP2, CARMIL3, FLRT3, MARK2, CDCP1, KPTN, ABHD18, CPNE1, SRR, LARGE1, SHPRH, ARID5A, PHF20L1, PRB3, ZSCAN31, PCSK6, WSB1, NIPBL, HGSNAT, SOX8, VIT, CSMD1, CCDC85A, AFAP1L2, MOCS2, PHACTR3, NOS2, DNMT3B, PLEC, LMLN, ZNF543, TMTC1, H2BC12, PRSS36, HOMER1, NECAB3, PRDM2, AMIGO1, ZNF782, MAN2C1, NEK8, PILRB, MUC3A, AGTR1, DNAH1, TUT7, COPG2, RNF169, AMIGO3, ZNF587, MUTYH, BCL11A, ATP9B, SPIN2B, TLR3, LRRC74A, FBXO15, THOC6, CRTAC1, ADPRHL1, TESK2, SNORC, DECR2, NUDT7, PSORS1C2, ZNF79, CTSK, SYTL2, HOXA3, ZNF431, CFAP206, EID2B, TMEM150C, KANSL1L, CDK10, LCE1B, PYGB, RASD2, MACROH2A1, METTL25, PLP1, ZNF701, PTPN13, DGAT1, LETM2, PPARA, TBC1D7, CDC42BPA, HMGXB4, ARIH1, KIZ, KRTAP12-2, TNFRSF4, PHYH, GIPC2, ZFHX2, RHPN1, FBRS, SGTB, ERRFI1, ZNF763, NME8, PLEKHB2, SMAD2, AP2A1, ROBO2, OGFRL1, EPN2, OR5M8, CBLN1, RANBP3, ANKRD24, CFP, MMP15, SEPTIN1, GPLD1, ORMDL1, IQSEC2, IL36B, BAGE, OR3A2, PRKCZ, ANKMY1, DYDC1, TCF7L2, DTNB, METTL25B, COQ6, CLYBL, KCTD13, ZNF841, B3GAT3, GK5, ATAD5, MAGI2, CD44, IFFO2, PHF7, HAMP, AFTPH, SIGLEC5, MORC4, PAH, ELF1, NLRP8, CINP, RPL37, SYN2, PFN4, EPS8L2, IFNA4, DCUN1D2, SOX11, KIR2DL1, PCED1B, DUSP1, AKAP8L, MPP1, PTPRU, NBPF9, SAYSD1, BRINP3, FKBP7, MTCL1, KRTAP13-4, DRC7, OSGIN1, GCOM1, GFOD1, ZNF845, ARHGEF39, FOXL2, ATG16L2, INTS7, STX7, TTC12, ERN1, FCHSD1, CYP7B1, PCSK4, ZNF706, AMOT, MT2A, MAP2K5, CCL11, TOM1, XPNPEP3, RSAD2, SPDYE1, EMX1, SREK1, SP100, GMPR, ZNF596, SPG21, GEM, ANKMY2, SCAMP3, DRC2, SBNO1, C6orf52, MSH5, SPDYA, NPB, ATP7B, TMEM255B, PPP1R13B, GSN, SHISA3, ZNF407, MFSD12, BBS12, N4BP2L1, TMEM191B, SLC3A2, ANKRD36B, PGA3, PEX11G, LFNG, SLC26A7, ABCC10, CD207, ABCF3, KATNAL2, LILRB5, EIF5A2, SEPTIN6, TNFRSF12A, MASP2, CNPY4, MYO9A, TVP23B, VWA5A, GSTCD, DOP1A, PGAP6, WDR17, SLC24A2, TCL1B, ARRDC4, OSBPL6, MLYCD, PARP11, HEMK2, MGARP, DTX2, FAM20A, TMEM88, ZC3H10, FLII, ADI1, GPR156, AVL9, CACNG1, EMC10, TMEM38A, NUTM2D, GSTZ1, ADARB1, METTL27, NANP, PRY2, GGACT, ARL15, HDLBP, SWSAP1, IRF7, KCNIP2, CFAP46, ZNF124, CD52, FOXP2, RFESD, ICE1, CTNNBIP1, ABCA10, H1-2, STYX, CSF3R, GGPS1, PSD, PPIL3, TLE4, KRTAP4-4, TNFRSF19, ZNF48, SESN3, PXK, ELF2, RPS6KA2, CERK, RDM1, RPS6KA6, FBN3, H4C8, LMO4, SENP8, ARMC2, DORIP1, CDC14B, TFAP2E, UBE2D3, TEX55, GET4, GRK3, FAM178B, NCAM1, KLHL8, NMT2, ATR, BCL10, ABHD15, DNAH10, ZNF287, CFAP74, FZD9, IFNA2, SLC12A5, AKIRIN1, INKA2, TRMO, HEMK1, MAN1C1, ERMARD, SULF1, PDGFD, ENTPD5, ACHE, SLFN11, F7, GIT2, TUFT1, PCLO, GPATCH2L, ATP2B1, VPS53, SULT1B1, CLSPN, ZNF660, UXS1, RGP1, MAPK1, MLH3, ARSA, ZNF626, LACC1, F3, WDR45, UNG, APOC4, MIGA1, PCDHA1, PDLIM7, H2AC17, EDEM3, CRISPLD1, VPS13C, PIAS2, MGAT4A, H2AC25, ZNF264, ZNF19, EAF2, IFT88, H2BC11, RSPH3, PRDM16, SYT1, GADD45B, H2BC21, ALDH3A2, CSPP1, TRIM5, RAB34, HEXD, LYSMD4, DACT1, APOOL, ZNF586, LONP2, SOCS7, ERMP1, ANTXR1, FOXO3, CTC1, FBXW5, TEAD4, TNPO1, MLKL, SCNN1D, GRB7, ERLIN2, CD200R1, BTG1, TMEM187, CCNT1, HARBI1, NDEL1, KCTD11, TMEM260, SPAG6, TRIM66, TANGO2, LBH, GPR155, ADAMTSL4, HELZ2, KIF27, ARFGEF2, FGFR3, TBC1D12, OR4L1, BMP2K, STK17B, PATZ1, LRRC1, OR10AD1, SLC25A27, SPATA6, HSPD1, KLHDC1, IL25, OTUD1, FAT4, TBX20, SLC25A25, RNF34, ALG6, WASHC4, ZNF879, GALT, PITRM1, ZC2HC1C, RPGR, ANKEF1, XKR6, ZC3H6, ADH1A, PYCR3, MICALL2, ABTB2, SZT2, TRAIP, OXT, ZNF540, SNX5, LOC400499, ZNF471, ARMCX3, RBM4, TREM2, LRRC43, TM6SF2, UPP1, CRMP1, PLEKHG2, SLC12A2, ZNF572, H4C14, SPSB2, VRK3, POLR3G, KITLG, FGL2, HTRA4, HSPA6, SPATA7, STMN1, KCMF1, H2BC18, IL18BP, CFAP410, SLX4, MS4A7, UGP2, SCN9A, ZXDB, EGR1, ZNF132, RSRP1, TAAR9, GGTLC1, H3C10, AMACR, MERTK, PLCH2, H4C5, SLC23A2, NIPAL1, ZNF404, CDC42SE1, CEL, DCXR, TXNIP, SLIT2, FKBP9, C7orf57, LIPF, NANOS1, HES1, RBBP6, MEIG1, FRAT1, EPC2, FAT3, MMP20, DAAM1, H4C9, MIDEAS, SMC1B, SPRR2A, SLFN5, GLUL, RPS6KA1, ABTB1, EDARADD, MTCL2, BBS7, H3C7, PTPN2, CABP4, FAM234A, EXO1, MKNK1, DENND2B, PHYKPL, INCA1, PRELID3B, MPIG6B, PLPP1, CLTRN, EGR3, SYTL4, RUNX1T1, PACSIN2, ADGRA3, U2AF2, KIR2DS5, RRAS2, TMEM259, GALNT12, AGTPBP1, DPYSL3, CNP, CRISPLD2, WASHC2A, NELL2, CDK8, H3C8, ZSCAN2, STX16, NFYA, H1-10, PARPBP, CACUL1, SLC7A2, DENND1C, ZSCAN5A, CYB561, SCN5A, EPHX2, TMEM150A, EPHX1, BEX4, CACNB1, TRAPPC6B, LYPD1, RAP1A, PSKH1, RTL5, LRRIQ3, ENTPD3, IHO1, CALHM3, RHOB, WDR24, CASP9, CSRNP1, C1orf53, GLCE, SYT9, NEDD4L, JOSD2, LEP, CLGN, STK38L, ZCWPW2, TMEM217, SNX15, LCA5, GPRC6A, BMF, THADA, VAMP1, APLP2, MSH4, PJVK, TRIM9, H3C2, PRAMEF1, PEG10, GINS4, LRRC37A, SGF29, P3H1, AASS, RBM47, RARA, H4C16, GGA1, PATE1, ECM1, KHDC1, CSF2, EYA3, ADAT2, KCNIP1, NOTCH2, MROH8, WHAMM, SPATA31C1, H3-3B, DLK2, SS18, FAM161B, INS, GRAP, SPECC1, ZNF831, ARMH4, GCNT1, PC, TPD52L1, ANKRD18A, BRMS1L, TAS1R2, BCKDHB, DPEP2, AKAP11, SPSB1, DPY19L4, HERC4, ZNF695, ZNG1A, PRTG, TPBG, POTEG, MAFB, ADAT1, ZNF334, SLC2A11, GOSR2, POLM, DSC3, GLB1L, ITPR2, IRF2, NOS1AP, PHLDB3, ZNF654, CALCOCO1, KCND3, HFM1, TNFRSF6B, RYR2, USP40, PCDHGB7, CPLANE1, CCDC71, PPM1K, ADCK5, CYP46A1, CADPS2, FASTKD4, CACFD1, LDB3, MED14, ZNF599, NCAM2, PIK3R3, MOSPD1, HDGFL1, CGNL1, PPP1R12C, NFKBIZ, H2AC11, H2AC20, DHRS2, ZNF251, TSNAXIP1, STIM2, CHKA, ATRN, BLTP2, EOLA2, ACSM3, GRHL1, JRK, GCC2, TRIM58, ZSCAN29, ATXN2L, MAP2K6, PRKCB, LIPT1, RIGI, AFG2A, DEPDC7, WTIP, DYNC2H1, GAS2L3, IER2, FSTL5, ZNF135, TOM1L2, IL5, BACE1, GPR83, IL2RA, ACTL10, SCYL3, CCDC107, ZNF527, MECR, FGF18, NRIP3, CLN5, SNAP23, D2HGDH, IFIT3, ISL2, ZNF429, ADK, MAP3K2, SYN1, DEFB103B, WDR33, P2RY12, AP1G2, PPP1R14D, FAM76A, XAGE2, SMG9, MVB12B, DNAH14, COQ2, TRIM39, CLK3, MPV17L2, CENPM, PSTK, PABIR1, OR2T12, FGB, AMFR, BROX, ZNF101, OR5T1, NPTX2, DPP3, TENT5C, RPS4Y1, OSTF1, STAT3, TMEM91, MCOLN3, PECAM1, ABCC6, STRADA, YJEFN3, KRT8, C21orf91, PAPOLG, ZCCHC12, DNM3, ZNF197, STPG2, CCAR2, VGF, RBL1, SFXN5, MAK, MED11, CNTN5, ZBTB41, OR10H4, CNTROB, SYTL3, NBPF10, PELI1, CREB5, MTM1, CREB3, DDI2, TTC21A, CHGB, CHAC2, SOHLH2, MYO6, GRIPAP1, CLBA1, PDZRN4, CXCL12, RCBTB2, ZNF699, SMCO1, COL19A1, PIP4K2A, ABLIM2, SLC9A3, ZXDC, DNAAF3, SMARCD3, PLLP, OMD, SHBG, SCAND3, EVC, PSEN1, SUGP2, TBX19, LSMEM1, ZNF483, H3C13, TTLL11, DNAJC1, ADHFE1, SLC16A6, THAP3, TCAIM, H2AC8, HVCN1, OSTM1, SLC22A10, ZNF510, PPP1R14C, HNRNPK, MYLIP, SIRT5, GCDH, TMEM42, BEST4, CDO1, BBLN, KIAA1328, BAG3, PRMT7, KCTD21, IL15, BEAN1, STAT1, FGF7, APOL3, NEK10, CLCN2, ARRDC3, CEP104, SKIL, DGCR6, NPEPL1, RUBCN, TTC23, THAP8, TENT4B, ABHD11, DDX53, TRIM36, PLTP, KDSR, COL1A2, CYTIP, ZNF799, SLC25A34, ZNF75A, ACVR2A, EFCAB7, CSAD, WDR5B, MEF2A, ZNF493, CALHM4, PHLPP1, PLPP2, FAM110B, LILRB4, CCDC126, GAA, NUDT14, PTPRK, UCN, WAS, SERTAD1, VARS1, CAMKK2

Column: pone.0072967.s003.xls-SK-N-SH_down-SYMBOL
Genes (1719): MTFP1, RBM43, INS-IGF2, TSKU, RCN1, MED7, GPX5, BRINP2, ALDH1A3, DKK2, JSRP1, BDH1, ARHGAP17, TLR6, CDH11, SHISA5, USP16, VPS50, EPHX4, FAM43B, NUDT6, RASAL3, RAB3IL1, CD9, SEZ6, IMPDH1, TMPRSS7, ILDR2, LRRC17, OXTR, RCC1L, BDNF, PHKG1, OR4D10, GPR68, HK2, CYB5A, ZBTB7A, RGS19, FBXL13, CUX2, CASP6, COBLL1, DOCK10, PLP2, DDX25, SEMA3A, SNX6, TYRO3, PCDH18, CIDEC, ARRB2, LRRC34, ENO3, ISOC2, MARCHF8, SEMA3F, LYL1, THSD1, FAR2, PKN3, TM4SF1, LRRN3, LEFTY1, CNTN6, SIX6, SCN2A, CDC42EP1, LMCD1, PTGFRN, FAM53A, IL7R, RNF175, GALM, EYS, SENP7, AK1, PHACTR3, CDC14C, RGS4, DDTL, SLC13A4, CARMIL2, VEGFC, MYB, SBK1, ALKBH4, KCNJ8, PCDHAC2, ADGRG6, PKN1, TUBA3D, RELN, MGAM, SERPINA5, PARP9, SMAD5, POU6F1, SRPK2, ITPR3, PARP3, FAM153A, NELL1, RAB11FIP5, CHAF1A, GPR179, OR2B6, ADAMTS1, UPB1, SLC22A15, MAP3K7CL, FGGY, SHISA4, TUBG1, MYL2, THBS1, LDAF1, ZNF346, TBC1D22B, TNFRSF25, EDA2R, FLRT1, IGFBP3, VPS35L, CDAN1, TIFA, PSMD12, COL11A2, TMEM126A, VCAN, DYDC2, MEN1, SLC2A10, PIGB, CFAP77, JAKMIP1, NEBL, BNC1, ENHO, FAM171A1, PADI2, UBE2C, CNTN2, PKMYT1, TMEM268, DPP7, CA12, TSPO, MYO19, TAF1D, GSR, MAGEA9B, PRRT2, MN1, HOXA6, CNN2, TCERG1, MAGEA2, RILPL2, ATP8B2, VWA5A, PLPP7, C6, GAL3ST3, ICAM3, MCF2L, SULT1C2, TRIM29, EDN2, FBXO4, CX3CL1, TEX55, CCDC22, NET1, PANX2, RBBP4, MYADM, ZNF630, SLC8A2, CARMIL1, NGFR, DYRK1B, RIPPLY2, TAB2, C1S, P2RX7, CCDC87, ANK3, TTC7A, C8orf58, SFTPD, JMJD6, NFKB1, AGPAT2, CPNE8, RSF1, NME1, ATP2B3, HPCAL1, ADCY7, S100A14, CAV1, HGH1, SERPINH1, ANKRD34A, SMARCC2, PPP1R16B, GFI1B, CAP2, TMEM150B, SHFL, ZNF649, ZWINT, IL17D, KREMEN2, TMEM94, FUNDC1, COL11A1, S100A4, MYO1C, GMEB1, ZNF507, FOXN4, RASSF2, CPLX2, PLIN2, FZD7, FREM1, TLE5, E2F2, MLH3, LIN28B, SYT7, GPRC5C, SLC29A2, DRAM1, AQP10, ADORA1, TGFBRAP1, IKBIP, CREB1, CTPS2, HCCS, LRRN2, SULT1C4, GJA5, MSL1, P2RX4, TMEM119, COLQ, NME8, TRIOBP, C1QTNF6, IFIT5, KRT80, STMN1, TGFBR2, GFRA2, TAF4B, EFCC1, DUSP2, TFAP2B, JPH4, LTBP2, KIF27, ECE2, PSG7, SAMD13, TGFB1I1, ZNF516, ADGRA2, NUDT10, TAPBP, GPANK1, NSG2, FGFR1, EFS, SNX10, CACYBP, MAP7, PLEC, MAPK10, FMOD, PLCXD1, AJUBA, ZNF573, CDC42BPA, RLBP1, CPEB1, SLC7A6, ANKRD35, TMEM45A, ACY1, FCGR2B, SLC30A2, TMEM88, OR2A42, PRDM10, PI15, FDX1, ELMO1, ESRRG, RBMY1J, DCAF6, BLOC1S2, C7, LMNTD1, ALDOC, GAL, TNFAIP6, ST8SIA3, ADAMTSL5, ARFGEF1, PCDHB10, PAK1, KCND3, FLYWCH1, SH3BP5, ADGRG1, GP5, DGKA, ZBTB4, TSPAN8, C1orf185, KIF25, RINL, ANKRD20A1, CNTLN, ABLIM1, MAP4, HS6ST2, TGS1, CLSTN1, MTHFD1, GUCA1A, CAMK2B, SOX18, NUFIP1, CIBAR2, TADA2A, NRAP, LINGO2, FSD1, ZNF462, BHLHE40, PABIR3, RRM2B, WFDC6, CCDC9B, CACNG6, DIAPH2, OR2G3, PCDH17, AMER1, UBE2E1, IFIT3, ROR1, LLGL2, HOXC6, ADAMTS2, ARSJ, SH3YL1, PDZRN3, PLCH2, GCNT2, SHLD1, SAMD14, CALHM4, F12, RARB, SORBS2, KCTD15, ANKRD29, KITLG, FSTL4, PUSL1, KCNK1, SHANK2, UNC13D, CTNND1, HBS1L, CPT1B, MSMO1, SEMA5B, SH3BP1, CYTL1, GDF15, IRX6, NAIF1, ASIC4, KCNMA1, SYBU, SCMH1, MTCL1, MFAP2, CLEC10A, PRKCD, ZBTB7C, NOL6, PGAP4, NDRG2, AXDND1, TAS2R9, SORCS3, ALKBH8, LZTS2, MRPL47, PKDCC, FLRT2, SORL1, OCIAD2, CETN3, C1orf21, CUL4A, PLD5, PEMT, ATE1, SPRY1, LTBP4, PANK1, ZNF469, KLHL29, INPP5J, HES5, MAGI1, EVA1A, DDR2, FRRS1L, ICOSLG, SLC29A1, DYNLRB1, LMO1, SERTAD4, UBXN7, NEDD9, KRT18, LRFN4, PIK3AP1, GPR143, NCAN, ANKRD33, CLEC4M, ATL1, KANK4, LMO3, IL24, PARP8, ALPL, NOD1, SIPA1L1, PLEKHG1, CCDC102A, ITGB5, TNFRSF8, USE1, SLC9B2, IKZF1, RHOBTB1, MRPL15, CRABP2, ASH1L, GRIN3A, S100A16, CBLN2, PPP6R2, WDR45, DDR1, MAPT, SLC8A3, NSMAF, RERG, UBE2R2, TRNAU1AP, STEAP3, SETD5, GNG8, MFF, IZUMO1R, HUNK, PDE7B, LRRTM4, MANSC1, VEGFA, LRRC4B, COMMD6, APOC2, HOOK1, FGL1, ARHGEF6, ASZ1, PTPA, SLC2A3, CACNA1I, MESP1, RGL2, CAMKV, UBXN11, HLA-DRB3, WDR76, IKZF4, INF2, MCPH1, DDX20, CDKN2C, EEF1AKMT3, EMILIN1, DMXL1, LY86, FAM181B, GNGT1, RAMP1, ZNF253, HIPK1, PLCD4, ZFY, PPP1R14A, FJX1, ACE, SMC2, LIMK2, ADAP1, NDUFS2, KIR2DL5B, NR2F2, DCTN6, ZNF276, RAC3, RSPO2, PLPP3, ZNF174, RTL8B, KDM4A, TRIB3, TMIE, WDR4, LTBP1, TOE1, CPS1, DCLRE1A, GPR19, PLPPR5, PDE9A, MGST2, RPH3A, VAV3, FKTN, PARP12, TMUB1, TMPRSS11A, NFKBIB, DNAAF5, SOWAHA, LOXL3, PFKP, TCN2, MYO5C, INHBE, RIN1, CNRIP1, ZNF551, TOMM40L, STAMBPL1, TMC3, BOK, ZNF688, BID, RNF186, FBLN2, ANK1, ANGPTL1, CLPP, ZBTB8A, SYT17, ALOX15B, SPANXB1, TGIF2, TAGLN3, DAZAP1, CARD9, SPRN, ZNF114, ABCD2, VAPA, SLC12A8, PLCXD3, SOCS3, CACNA1C, PAX2, TBL1XR1, SHC1, GOSR1, ZNF423, CNTNAP1, NXNL2, DDC, PIWIL4, ITGA7, RRS1, SLFN11, SPEM1, ARHGEF17, HEY1, TNFSF12, PHLDB2, DAB2, ICA1L, AXL, CACNB4, MYLK, EIF1AD, ZNF85, KCTD1, NAGPA, ANXA11, FGFRL1, COLEC11, CABLES1, NCOA1, YLPM1, TSPEAR, COPZ2, ACOT11, MYCN, HSPB1, PAK1IP1, RTEL1, UBASH3B, C1RL, YTHDC1, PLCH1, CYGB, ITPRIP, ELAPOR1, ARAP1, FRMD4A, SOCS1, SGIP1, ERVW-1, RNF212, TXNDC8, NFIC, FAM162A, PON2, ICAM4, PWWP2B, SLC44A5, ASIC1, UHRF1, BRSK2, P2RY6, SLC1A4, TPCN2, PUS1, H2AC13, DLG1, CHIA, SIAH1, SLC16A14, RAB15, TAP2, ANGPT1, ID3, ITGA4, AFMID, CACNA2D2, LAYN, EML5, PPRC1, ZDHHC9, CHST3, DENND1C, TXLNG, ERI3, GLS2, MGAT3, SPINK8, GSTM1, OPRM1, MAML3, C3orf18, MS4A1, CDKN1C, AFAP1L1, DBNDD1, ZNF830, WDR74, PLCB1, DNAAF11, FRZB, COA6, PRKCH, NPPA, PCDHB15, H1-1, PRORP, CASP4, TTC27, ATXN2L, ACBD5, CNNM1, SPIN2B, HSPA5, MMACHC, QKI, IL27RA, ZNF618, FAHD2A, FBLIM1, FGF11, RAP1GAP, PTPRF, ZC3HAV1L, NXPE3, AKAP1, SHB, SYDE2, CSRNP3, PDLIM1, SNCA, PROKR2, SRC, ACSF2, ST8SIA2, MAPK3, SCRN2, MYOZ3, ANO7, CEP41, LDLR, GSDMA, EPS8L1, IKZF2, VDR, IGSF1, GNL3, PYCR1, KCNK4, KRTAP19-6, NSD3, PGF, SERPINA3, USF2, MAGED4, CUX1, COL23A1, HDAC7, PLEKHO2, MXRA5, MAN1A2, DUSP4, TRIM60, BAIAP2L1, SLC39A8, INTS6L, PHF19, STARD4, DST, GGT7, GPATCH1, FCGR2A, TRAF5, CYB561, IDH3B, PLD6, CAND2, HSPA1L, USH1G, ACOT2, ZNF395, PCBP4, CCDC24, ADAM12, CCL2, ABL2, ASPH, ACSL4, ARHGAP31, NEK7, FZD10, PEAR1, ZNF571, CHD5, TNFRSF10B, CLEC9A, AEN, PRRX2, NOTCH3, RO60, ZNF532, ZHX2, JAKMIP3, PLCL2, KMT2E, CR2, NME2, STING1, ZNF561, RIMBP2, FEV, GPM6B, TMEM151B, ING4, CNTNAP4, FAM162B, FAM156A, OAS3, ROBO3, ADM2, MAX, MTRF1, SLC22A1, COA7, ULBP1, TBC1D28, STC2, MYO16, DUSP7, SYT13, RALGPS2, CRACD, INKA1, AKNA, DNPH1, NOC4L, POLR3G, CCDC33, PRDM9, SCFD2, CHRFAM7A, MAD1L1, ZP3, PCDHGB4, GNAT1, SIRT6, PIWIL1, THEM4, COL8A2, RAI1, KRIT1, SIGIRR, TIRAP, MC4R, RAI2, NEK11, ADGRG7, INSC, VAPB, TEK, ADAMTSL2, ESM1, PCDHAC1, MAML2, NCALD, UBE2G2, F10, ZNF365, NYNRIN, PIK3IP1, AJAP1, BCKDHB, GDF10, ABHD14A, RAMP3, PAX6, SPOCK2, CNTN4, PLCL1, N4BP2L2, ASCL1, S100A6, KAT7, NOX1, FAM47E, GTF3C6, TUBGCP6, CDKAL1, NPW, TMC6, ZNF185, MAN2A2, TMEM109, OSBP2, NLGN4X, TLK1, HOXD9, TWF1, CMTM7, OTP, DUSP26, SI, SMAGP, CD276, BDKRB2, DBNDD2, THAP1, METTL21A, TM9SF1, MILR1, FBXO8, FMNL3, PRKACB, AMPD3, UCP3, MASP2, HCAR3, GADD45B, SORBS3, SDF2L1, EHD2, PGAM4, PLAUR, LRRC40, ITGAM, AKR1C4, CEP76, DENND1B, STAT5A, MXI1, FAIM2, DGKB, EGLN3, FANCD2, TLX2, SLCO1A2, CARD8, GSE1, HOXD3, TMEM74B, TBC1D4, ZFP37, GNG11, FRAS1, RASL10B, TMEM44, SIRPA, ABCC9, WDFY4, RANGRF, SPINK5, HDAC8, SLITRK6, PAPPA, ENG, ZNF624, MATR3, CACNG2, FNDC5, IGFBP6, MZT2A, EMSY, CSAG1, KCNG1, RLN2, MEIOB, OR51F2, EPS8, ARSB, SMC5, IGFBP4, SLC25A12, PDE4DIP, PCDHB2, ALKBH3, ZNF579, LGALS3BP, RIMS2, MRPL23, CENPH, SAXO6, SLC18A3, POLE2, CALHM6, SYT15, MTBP, KRT19, NAV2, ZNF689, PKIB, HDGF, TXNRD2, CRCT1, SLC35G6, WWC1, TNS1, PLPP2, SMAD2, ARHGAP25, OAF, MORN4, GRIK5, SLC25A3, LNPEP, IRAK1, TMA16, TIAM1, CHRNB1, OR2Z1, ME1, ARHGEF4, AEBP1, CCDC74B, TRPS1, EPB41L1, LRRK2, POLR3D, ZMYND8, HAUS5, SDC1, OLFML2A, CAV2, PDGFRB, GRM3, AVPR2, CC2D2A, SH3BP2, DICER1, FBXL17, PHLDA3, L3MBTL3, CD248, HSD17B14, RGS16, WDR64, DHDH, TRIM9, MTHFD1L, SNAPC1, DNAAF4, EOGT, HOXD4, ERCC1, BTN3A2, TCF19, ALDH1L2, RHBDF2, HOGA1, SLC19A1, NDUFAF8, GPA33, COMTD1, TSPAN6, PDGFRA, CHRNA7, IPO8, GALNT14, MSI2, CTSO, PDC, ARID4A, NPR2, TXNDC15, PIR, KLHL35, KIR2DL1, MACROH2A2, ZHX1, NOP14, MMP3, ANK2, CASP7, ZNF454, LPP, ETV4, TLX3, SPATA6L, SREBF1, CYP27B1, ADORA2A, HOXC9, GUCY1A1, FGF2, TUBB1, CSN1S1, SGK1, ABCC4, LHFPL6, ALG14, EGFLAM, TNFSF4, NCF2, TAS2R41, HOXD1, TEAD4, CUTA, PRXL2C, UBXN8, RRAD, PBX2, DNAJC17, MTUS1, CCAR2, RPL36A, MBOAT1, PDZK1, CD34, PRTFDC1, HIVEP1, TRMU, DPP6, MEF2B, ANKLE1, KRT8, ABCG1, LRRC45, SOX7, GPS1, LKAAEAR1, C9orf50, VSNL1, PCDHB6, UFC1, AIF1, DKK1, SYDE1, HTR1E, TNS3, PAQR7, PRPH, DUSP11, MAPKAPK3, GSAP, METTL18, CCM2L, ADGRL1, SLC4A3, RGS11, SLC22A25, GPIHBP1, CHRDL2, CPED1, MID2, CENPP, DSCAM, ESR1, L3MBTL2, BEND4, NDUFAF6, NKAIN1, PDE8B, PKD1L1, IMMP1L, PRPH2, HEXIM2, SLC18A1, STRA6, LY6H, FAM167A, KIF26B, P2RX6, ZEB1, RPS26, ODAD3, MSX1, GPATCH4, MYH15, DDX42, ERAP2, OR2T2, RFTN1, GREM1, AGTRAP, NCOR2, MMP2, ELF2, ADORA2B, ATP5ME, QPRT, MRPL3, SLC22A5, IL7, DDX54, MED24, INO80D, PPEF1, CBFB, CREBBP, NMRK1, LMOD2, STPG1, HMGA2, ST3GAL6, ZFYVE1, GPD2, B9D1, GIMAP4, SNAI2, MAOB, CHCHD4, HAPLN4, HERPUD1, HEYL, SLC25A26, MAT2B, ZEB2, UNC13C, PFKFB4, TDP2, SPMIP6, CPLX1, TFPI2, SULF2, CFAP36, MYC, LPAR1, SETBP1, IGFBP5, STBD1, SP140, TMEM100, ZPBP2, EPB41L4B, SEBOX, RARRES1, COL7A1, KCNA5, SEPTIN5, CHRM3, ADCY9, TRIM59, RCAN3, FGF23, ALX1, TTC39C, DRD2, C1orf216, GFRA3, SYNPO2, GALC, IFRD2, ARHGAP22, CHST13, AIF1L, NUDT9, PMEL, PLAG1, CTSC, POLR1H, CR1, PRELID3A, ITPK1, OR4C15, MREG, STARD13, SLC3A2, PATJ, COMT, RP1, PEX5L, NRSN1, ERF, CIITA, LAMA4, THBS4, MRAP2, HSD17B13, IPCEF1, CA11, FAH, FEZ1, PLXNA2, B3GALNT1, LTBP3, ZNF385A, SSUH2, NEK6, SCUBE1, HPGDS, MPPE1, CDH17, ECPAS, RBPMS2, SMAD6, TNFRSF1A, RAPGEF4, RPL29, OR4K15, HIF3A, OAS1, XPNPEP2, MMP26, PPIL1, ZNF300, ANKEF1, GPR27, KDM5A, PTPRB, PPP1R3B, FBLN1, C5AR1, EFNA1, MED22, DERL3, SLC27A2, CNOT12, SHOX2, HYDIN, PACSIN3, ID1, LUM, LAMP5, NGB, FOXD4L4, TGM1, SMAD7, HAUS1, NCR3LG1, NME4, ACVRL1, PIK3CG, PROCR, HAUS6, SLC16A3, YBX2, INSRR, TRIM16, ELOVL2, SPI1, TUBB6, MTMR2, ARAP3, ZCCHC3, CFLAR, EIF4E, CNOT6L, RAB26, SPPL2B, TDRD6, IL20RA, SSH3, ZNF98, PHF12, RPP25, ST6GALNAC5, CYP1B1, PRUNE2, GLT8D2, GPX7, PAIP1, SPTSSB, SYCP2, VIP, PRRT1, DPH2, MAGEA9, AK5, ISLR2, KLF11, DNMT3A, EHMT1, ME3, CDH9, TNNI3, COLEC12, DLG3, UNC5A, ANAPC2, NFATC2IP, SUGCT, RAB33A, ABAT, ITGB2, CCDC191, TMT1A, ONECUT2, MIIP, KCMF1, RASA2, KCNAB1, AS3MT, ZXDA, AMY1A, EFEMP2, RAMP2, ICAM2, ANKRD22, KCNT1, CLMP, KCNH4, TESMIN, S100A11, FOXP4, EPOR, HES4, FAM110D, CAMK1D, TVP23A, POLR1F, ARHGDIG, CTSL, GALNT6, CUEDC1, HDAC9, NTRK1, LRFN2, IRX3, ALYREF, DIPK1B, SPDEF, STEAP2, TRAF3IP2, EPHA3, ROCK1, PTX4, WLS, MYT1L, CCDC74A, ZNF783, POSTN, NAT16, NPY, LMBR1L, ANKS1B, SKAP2, ABCB8, BMP4, CCR6, DIXDC1, APBA2, SERPINB13, PRKD3, SLC22A7, CCND2, LRRK1, GRIN1, ALG3, ARL4A, PIPOX, LGR5, AK2, LAT, PRR16, TBC1D2, ZNF443, PPFIA4, CSNK2A1, SLC35D3, DYNC2LI1, NOX4, PCGF1, HDAC5, SOX9, C6orf141, TNFSF9, SLC25A25, ACOT1, PHF11, TDRD3, LIMA1, CT45A5, PCGF3, SYNC, ARHGEF7, EMP1, GNAL, CBR3, BCL9L, GADD45GIP1, ZNF827, TYW3, TRIL, RRH, IRF6, LCE2A, OR4D2, KLHL25, ELF4, ATXN1, AADAT, ERBIN, GOLGA7B, MANEAL, LRRC37A3, DAZ4, TENM4, CARD10, DNALI1, PACSIN1, DMC1, TMBIM1, ANKRD1, CD86, MMP28, DBH, MRAS, ARRDC2, KSR2, DCK, ADAMTS8, RGS3, CBLN4, ADGRB2, RPSA, PITX2, SLC35F3, HOXD10, THSD7A, TTC9, PPP1R12B, CXCR4, C1QTNF1, MANEA, RAET1E, NXPH1, ADGRB1, MYOF, PLEKHA2, RIDA, MVK, TRPA1, PTH1R, KCTD8, ILKAP, CCDC86, DNAJC2, CCDC68, HDLBP, CST11, RGS8, ARVCF, NDUFC1, SP100, ARRB1, FAM163A, SIX5, HOXC8, RAI14, CIMIP2A, MFAP4, PDE4B, BOLA2, C1QL4, CTHRC1, PPP1R3E, DIO3, HECW2, FXN, VIPR1, SLC27A5, UBE2W, CHST1, TOM1L1, GALK2, KCNIP4, RNF112, DOCK2, PNMA3, SAMD11, SERPINB7, CCDC34, ZNF461, CLN3, SHROOM3, LPAR2, RASGRP2, SMN1, XBP1, LINGO1, APLNR, HSD3B1, TIMP2, TUBA4A, MPPED1, NUAK1, DDX60, PPFIBP2, OGFOD1, TRPM4, XYLT1, OXR1, CAPN1, BEGAIN, DLG4, DYNC1I1, ANGPTL2, NOM1, NT5DC3, FRMD3, TET3, MDK, DENND1A, PPP1R8, PLAU, ANO9, RALYL, CENPO, GPR162, C1QTNF3, LBH, GREM2, CCDC106, RNF135, SLC46A1, ALG8, TRIM5, MAP3K5, SLC2A1, AKNAD1, MRRF, PPP2R2C, UROD, PDE4D, RORA, HS3ST3A1, BCAT1, LYPD5, ACER2, CAPN2, ST7, MYD88, PLXNB3, F8A3, NSD1, BPNT1, NFIX, PNCK, RNASEH2B, HAX1, PRR5, JAG2, FBXO32, STOM, RHBDD3, CILP, ASB9, TMEM74, POPDC2, LGALSL, POU5F1, PRG2, NABP2, SOX6, ALG2, RRAGB, FABP5, CACNA1S, LRRC41, CABP7, FBP1, ARHGDIB, PIGA, ENTPD7, SMPX, SEMA6D, UGT2A1, TCF12, TMEM151A, SMAD9, ISG20, PTPRU, NLE1, TMEM117, JADE2, NECAB1, CACNA1G, DUSP22, SLC6A15, COL16A1, PSMD5, TRMT2B, XAF1, FBXO42, GPRASP2, TMEM38A, CYBRD1, CCDC3, SLC38A1, CREBL2, NANOS3, TBC1D8B, CNTFR, GPER1, UTP15, CLEC6A, HIVEP3, FCHSD1, DND1, FAAH2, OR2A1, VEGFB, IFIT1, ZNF385D, TUBA3E, LPL, CMPK2, FAIM, KCNH2, GPR176, OPALIN, SGPP2, ADA, MAOA, RTL1, ABHD1, COL6A3, WFDC11, TAPBPL, CABP1, CCDC184, INPP5A, ADGRB3, FBXW7, ARPP21, QTRT1, COL17A1, MVB12B, RPL13, SSBP4, PDK2, NAV1, B3GAT1, ZNF675, PTGER2, DTX1, NOTCH4, SALL4, HLA-G, SMAD3, SLC44A3, SCARB1
